Paper: PMC7191305
Source: Rummagene, which extracts columns of genes from supplementary tables. Genes are given as human symbols even where the study used another organism, and not in the table's order.

Column: supplemental_tables_ddz320.xlsx-TableS8-TableS8_A_list_of_the_genes_near_AD_GWAS_signals
Caption: in the EC, 44.6-fold in the TC and 47.3-fold in the FC (Supplementary Material, **Table S1**)  Click here for additional data file
Genes (29): CAMK4, CHN2, DROSHA, DST, DVL2, ERBB4, FOSB, HLA-DRA, ITGA1, KRAS, MSH2, PAK2, PARVB, PEX6, PIK3R1, PSMA1, PTK2B, PTPRG, PTPRJ, RAB1A, RGL1, SASH1, SGK1, SHANK2, SHC3, SNX9, STK11, UBE2D2, UBE2L3
